Paper: PMC7229159 (part 5 of 5)
Source: Rummagene, which extracts columns of genes from supplementary tables. Genes are given as human symbols even where the study used another organism, and not in the table's order.

Column: 41467_2020_16225_MOESM7_ESM.xlsx-Sheet1-Unnamed_2
Caption: Supplementary Data 4
Genes (1670): AAK1, AASDHPPT, ABAT, ABCA5, ABCC5, ABHD12, ABHD14A, ABLIM2, ABRACL, ACAP3, ACHE, ACOT7, ACOT8, ACP1, ACTL6B, ACTR10, ACTR1A, ACTR1B, ACTR2, ACTR3, ACYP1, ADARB1, ADCK2, ADCYAP1, ADD2, ADGRB1, ADGRL1, ADISSP, AFDN, AGAP1, AGAP3, AHDC1, AHI1, AJAP1, AK5, AKAP11, AKAP12, AKAP6, AKR1B1, AKT3, ALCAM, ALKBH5, ALKBH6, AMN1, AMPD2, AMY2B, ANK1, ANK2, ANK3, ANKH, ANKRD13D, ANKRD17, ANKRD36, ANKRD36B, ANKRD36C, ANKRD39, ANKS1B, ANTKMT, AP1M1, AP1S1, AP1S2, AP2A2, AP2M1, AP2S1, AP3B2, AP3D1, AP3S1, APBB1, APC2, APLP1, AREG, ARF3, ARF5, ARFGEF3, ARG2, ARHGAP24, ARHGAP35, ARHGAP36, ARHGAP44, ARHGDIB, ARHGDIG, ARHGEF10L, ARHGEF12, ARHGEF4, ARHGEF7, ARID4A, ARIH2, ARL4C, ARL6IP4, ARL8A, ARMC10, ARNT2, ARPC1A, ARPC1B, ARPC2, ARPC5, ARPC5L, ARPP19, ARPP21, ARVCF, ASIC3, ASNS, ASPDH, ASPH, ASPHD1, ASS1, ATCAY, ATG9B, ATL1, ATOX1, ATP13A2, ATP1A3, ATP1B1, ATP1B3, ATP2B1, ATP2B2, ATP2C1, ATP5F1D, ATP5F1E, ATP5IF1, ATP5MC1, ATP5MC3, ATP5ME, ATP5MF, ATP5MG, ATP5MJ, ATP5MK, ATP5PF, ATP5PO, ATP6AP1, ATP6V0A1, ATP6V0B, ATP6V0D1, ATP6V0E2, ATP6V1A, ATP6V1B2, ATP6V1C1, ATP6V1D, ATP6V1E1, ATP6V1F, ATP6V1G1, ATP6V1G2, ATP8A2, ATP9A, ATRX, ATXN10, ATXN7L3, ATXN7L3B, AUH, AURKAIP1, B3GALNT1, B3GALT2, B3GAT3, B4GALNT1, B4GALNT4, B4GALT6, B4GALT7, BABAM1, BAG1, BAIAP3, BASP1, BBLN, BCAP31, BCAS2, BCAT1, BCL7B, BDNF, BEGAIN, BEND6, BEX1, BEX2, BEX3, BEX4, BEX5, BICDL1, BIN1, BIRC6, BLCAP, BLOC1S2, BLOC1S6, BLTP1, BMERB1, BMPR2, BNIP3L, BOLA3, BORCS8, BRI3, BRK1, BRSK1, BRSK2, BRWD1, BSCL2, BSDC1, BTBD10, BTBD3, BTBD8, BUB3, C11orf87, C12orf75, C12orf76, C15orf61, C19orf53, C1QL1, C1orf122, C1orf216, C2CD5, C2orf80, CAB39, CABP1, CACNA1A, CACNA1D, CACNA2D1, CACNA2D2, CACNB3, CACYBP, CADM1, CADM2, CADM3, CADPS, CALB1, CALB2, CALCB, CALM2, CALM3, CALY, CAMK1, CAMK2B, CAMK2D, CAMK2N1, CAMK2N2, CAMKV, CAMLG, CAMTA2, CAND1, CAPN10, CAPN8, CAPNS1, CAPRIN2, CAPZA1, CARHSP1, CARMIL2, CARTPT, CASD1, CASKIN1, CBARP, CBX3, CBX6, CCDC124, CCDC136, CCDC28A, CCDC85B, CCDC88A, CCDC90B, CCDC91, CCDC92, CCK, CCM2, CCNA1, CCNDBP1, CCNI, CCT8, CD200, CD24, CD55, CD99L2, CDC37, CDC37L1, CDC42, CDC42BPA, CDC50A, CDH13, CDIP1, CDIPT, CDK16, CDK5, CDK5R1, CDK5R2, CDKN2B, CDKN2D, CDS2, CELF3, CELF4, CELF5, CEND1, CENPVL3, CEP15, CEP170B, CERS6, CES4A, CFAP119, CFAP36, CFC1, CFDP1, CHCHD10, CHCHD4, CHCHD6, CHD5, CHGA, CHGB, CHMP3, CHN1, CHST1, CHST2, CHST8, CIAPIN1, CISD1, CISD2, CISD3, CITED1, CITED2, CITED4, CKMT1A, CKMT1B, CLASP2, CLCN3, CLCN4, CLGN, CLIP3, CLSTN3, CLTA, CLTB, CLTC, CMAS, CMC2, CMIP, CMSS1, CMTR1, CNIH2, CNOT7, CNPY2, CNRIP1, CNST, CNTNAP1, CNTNAP2, COA1, COCH, COL7A1, COMMD7, COMTD1, COPRS, COPS5, COPS7A, COPS9, CORO1A, CORO1C, CORO6, COX14, COX17, COX4I1, COX5A, COX5B, COX6A1, COX6B1, COX6C, COX7A2, COX7A2L, COX7B, COX7C, COX8A, COXFA4, CPEB1, CPEB3, CPLX2, CPNE1, CPNE7, CPNE9, CRABP2, CREBL2, CREG2, CRELD1, CRH, CRMP1, CSDC2, CSRNP3, CSTF3, CTBP1, CTIF, CTNNA2, CTXN1, CTXN2, CUTA, CXADR, CYB561, CYFIP2, CYLD, CYRIB, DAAM1, DAB2, DACH2, DCLK1, DCTN1, DCTN3, DDA1, DDX10, DEF8, DENND5B, DENR, DEXI, DGCR2, DGKB, DGKG, DGKZ, DGUOK, DHX36, DIPK1B, DIRAS1, DIRAS2, DIRAS3, DLG2, DLG4, DLK1, DLL3, DMTF1, DMTN, DMXL2, DNAJA4, DNAJB14, DNAJB6, DNAJC12, DNAJC21, DNAJC5, DNAJC6, DNM1, DNM1L, DNM3, DOCK3, DOHH, DPP6, DPYSL2, DRAP1, DRP2, DSTN, DTD1, DTNB, DTNBP1, DUSP26, DUSP4, DVL1, DYNC1H1, DYNC1I1, DYNC1LI2, DYNLL2, DYNLRB1, DYNLT3, ECEL1, EDEM3, EDIL3, EEF1A2, EEF1B2, EEF1E1, EFNA3, EFR3A, EFR3B, EGFL7, EHD3, EI24, EIF2B5, EIF4A2, EIF4E, EIF4G3, ELAVL2, ELAVL3, ELAVL4, ELL2, ELMO1, ELMOD1, ELOB, ELOC, ELOVL4, EMC4, EML6, ENDOG, ENO2, ENSA, ENTPD6, EPB41L1, EPB41L3, EPCAM, EPDR1, ERICH1, ERICH3, ERLEC1, ERO1A, ERP29, ETS2, EVL, EXOC1, EXOSC6, F12, F8A1, FAAH, FABP3, FADS3, FAIM2, FAM110B, FAM133A, FAM13B, FAM168B, FAM171B, FAM174A, FAM174B, FAM177A1, FAM216A, FAM219A, FAM241B, FARSA, FARSB, FAXC, FBLL1, FBXL15, FBXL16, FBXO22, FBXO44, FBXO9, FBXW7, FDX2, FGF12, FGF13, FGF14, FIBP, FIS1, FKBP1A, FKBP1B, FKBP2, FKBP3, FKBP4, FKBP8, FLOT2, FLYWCH2, FNDC10, FNDC3A, FNDC9, FOCAD, FRA10AC1, FRMD4B, FRRS1L, FSD1, FST, FUNDC1, FUNDC2, FXR2, FXYD6, FXYD7, G3BP2, GABARAP, GABARAPL1, GABRA2, GABRA5, GABRB1, GABRB3, GABRG2, GABRG3, GABRQ, GAD2, GADD45GIP1, GAL, GALNT11, GALNT8, GALNT9, GAP43, GARIN5A, GARRE1, GBA2, GCC2, GCHFR, GDAP1, GDAP1L1, GDI1, GET1, GFOD2, GFUS, GGA2, GGT7, GHITM, GLRA2, GLRA3, GLRB, GLRX2, GLRX3, GLRX5, GLS, GLS2, GNAI1, GNAL, GNAO1, GNAQ, GNAS, GNB1, GNB5, GNG2, GNG3, GNG4, GOLGA7B, GOLGA8A, GOLGA8B, GOT1, GOT2, GPC1, GPI, GPR158, GPR162, GPRASP1, GPRASP2, GPX3, GPX4, GRB10, GRB2, GRIA2, GRIA4, GRID2, GRIK1, GRIK2, GRIN1, GRINA, GRIP2, GRIPAP1, GRK6, GRM7, GSK3B, GSTO1, GUCA1A, GUCY1B1, GUK1, GZMB, H4C3, HABP4, HACD1, HAGH, HARS1, HBS1L, HCFC1R1, HDAC5, HDAC6, HDDC2, HDGFL3, HEBP2, HENMT1, HERC1, HERC2, HGSNAT, HID1, HINT1, HK1, HMOX2, HNRNPD, HOOK2, HPCAL1, HPRT1, HRAS, HS6ST2, HS6ST3, HSD11B1L, HSP90AA1, HSP90AB1, HSPA4L, HSPA6, HSPH1, HTATIP2, HTR2A, HTT, HYOU1, ICA1, IDH3A, IDS, IFFO1, IGSF8, IMP4, INA, INAFM1, INF2, INHBA, INO80C, INPP1, INPP5F, INSIG2, IQSEC1, IQSEC3, ISCA1, ISCU, ITFG1, ITGA3, ITGB1BP1, JAKMIP1, JPH4, JPT1, JTB, KATNB1, KAZN, KCNC2, KCNC4, KCND3, KCNIP1, KCNJ6, KCNK1, KCNK12, KCNMA1, KCNQ3, KCNT1, KCTD17, KDM1A, KHDRBS3, KIAA0513, KIDINS220, KIF1A, KIF1B, KIF21A, KIF3A, KIF3C, KIF5A, KIF5C, KIFC2, KIFC3, KLC1, KLC2, KLHDC10, KLHDC3, KLHL18, KLHL2, KLHL22, KPNA6, KRAS, KRT18, KRT19, KRT222, KSR2, L1CAM, LAGE3, LARP1, LARP6, LBH, LCMT1, LDOC1, LENG8, LGI3, LIMK1, LIN7B, LMO7, LMTK1, LONRF2, LPCAT4, LPGAT1, LPIN1, LRATD1, LRRC4C, LRRC73, LSAMP, LSM10, LSM4, LTAP1, LUZP2, LXN, LY6E, LY6H, LYNX1, LYPD1, LYRM9, LYSMD2, LZTS3, MACROH2A1, MADD, MAEA, MAFK, MAGEL2, MAGI1, MAGI2, MAL2, MANBAL, MAP1A, MAP1B, MAP1LC3A, MAP2, MAP2K1, MAP2K2, MAP2K4, MAP4, MAP6, MAP7, MAP7D1, MAP7D2, MAP9, MAPK1, MAPK10, MAPK6, MAPK8IP2, MAPK8IP3, MAPK9, MAPRE3, MAPT, MARCHF1, MARCHF4, MAST1, MAST2, MAST4, MAZ, MBNL2, MBOAT7, MBP, MBTPS1, MCAM, MCF2L, MCRIP1, MCTS1, MDH1, MDH2, ME3, MEA1, MEAF6, MED10, MED29, MEF2C, MEIS3, MESP1, METTL26, MFSD6, MFSD8, MIA3, MICAL1, MICAL2, MICAL3, MICOS10, MICU1, MIF, MIGA1, MKKS, MKRN1, MLF2, MLLT11, MMD, MMP10, MMP24OS, MOAP1, MORF4L1, MORF4L2, MOSMO, MPC2, MPHOSPH8, MPP2, MPRIP, MRFAP1, MRFAP1L1, MRPL17, MRPL20, MRPL33, MRPL34, MRPL4, MRPL41, MRPL55, MRPL9, MRPS10, MRPS15, MRPS21, MRPS23, MRPS25, MRPS35, MRPS7, MSANTD3, MSL1, MTCH1, MTLN, MTRF1L, MTSS1, MTURN, MTX2, MUC12, MXRA7, MYCBP2, MYEF2, MYG1, MYL12B, MYL6B, MYO5A, MYO9A, MYT1L, MZT1, MZT2A, MZT2B, NAGK, NALF1, NANOS3, NAP1L2, NAP1L3, NAP1L4, NAP1L5, NAPA, NAPB, NAPG, NBDY, NBEA, NBL1, NCALD, NCAM1, NCBP2AS2, NCDN, NCKAP1, NCOA7, NCOR2, NCS1, NDEL1, NDFIP1, NDN, NDRG3, NDRG4, NDUFA11, NDUFA12, NDUFA13, NDUFA2, NDUFA3, NDUFA5, NDUFA8, NDUFAB1, NDUFAF2, NDUFAF4, NDUFAF6, NDUFB1, NDUFB2, NDUFB3, NDUFB6, NDUFB7, NDUFB8, NDUFC2, NDUFS5, NDUFS6, NDUFS8, NDUFV2, NDUFV3, NECAB2, NECAP1, NEDD8, NEFH, NEFL, NEFM, NEGR1, NEIL2, NENF, NETO2, NEURL1, NFASC, NFE2L1, NGEF, NGRN, NHLH2, NHP2, NICOL1, NIPAL3, NIPSNAP3B, NISCH, NKIRAS1, NKTR, NLRP1, NMB, NME1, NMNAT2, NNAT, NOP10, NPAS4, NPB, NPDC1, NPEPPS, NPIPA1, NPM2, NPRL2, NPTN, NPTX2, NPW, NR2F6, NR4A2, NREP, NRG1, NRGN, NRIP3, NRN1, NRSN1, NRXN1, NRXN2, NSD3, NSF, NSFL1C, NSG1, NSG2, NT5C3B, NT5DC2, NTRK3, NUAK1, NUDT11, NUDT14, NUDT15, NUDT21, NUDT3, NYAP1, OAZ1, OAZ2, OCIAD1, OCIAD2, OCRL, OGA, OGDHL, OGT, OLA1, OLFM1, OMG, OPA1, OPN3, OPTN, ORAI2, OSTM1, OTUB1, OXR1, P4HTM, PABIR2, PABPN1, PACSIN1, PACSIN2, PAFAH1B1, PAFAH1B2, PAFAH1B3, PAIP2, PAK1, PAK3, PAM, PARM1, PARVB, PATJ, PBX1, PCBD1, PCBP4, PCDH11X, PCLO, PCMT1, PCNX2, PCP4, PCSK1, PCSK1N, PCSK2, PDE1A, PDE1C, PDE4A, PDE4DIP, PDIA2, PDLIM7, PDS5B, PDXDC1, PDXK, PDYN, PDZD11, PDZD7, PEBP1, PEG10, PEG3, PET100, PEX11B, PFDN1, PFDN2, PFDN4, PGAM1, PGAP1, PGAP4, PGM2L1, PGP, PGRMC1, PGRMC2, PHF14, PHLDA2, PHLDA3, PHYHIPL, PI4KA, PIANP, PIN1, PINK1, PIP4P1, PIP5K1B, PITHD1, PITPNB, PJA1, PJA2, PKD1, PKIA, PKIB, PLCB4, PLD3, PLEKHA1, PLEKHA3, PLEKHB2, PLEKHJ1, PLPPR2, PMCH, PMEPA1, PNCK, PNMA1, PNMA2, PNMA3, PNMA5, PNMA6A, PNMA8A, PNMA8B, PNMA8C, PODXL2, POLR2E, POLR2I, POLR2K, POMP, POP7, POPDC3, POU2F2, PPA1, PPFIA2, PPFIA3, PPFIBP1, PPIA, PPID, PPM1A, PPM1F, PPM1K, PPME1, PPP1R11, PPP1R12C, PPP1R14C, PPP1R7, PPP2R2C, PPP2R5B, PPP3CA, PPP3CB, PPP6R2, PRDX5, PRELID1, PREPL, PRKACA, PRKACB, PRKAR1A, PRKAR1B, PRKAR2B, PRKCB, PRKCZ, PRMT2, PRPF19, PRR13, PRRG3, PRSS23, PRSS3, PSD, PSMA7, PSMB10, PSMB6, PSMB7, PSMC3, PSMC5, PSMD1, PSMD7, PSMG4, PTBP2, PTGES2, PTGS2, PTHLH, PTMS, PTPN4, PTPN5, PTPRF, PTPRM, PTPRN, PTPRN2, PTPRO, PTPRU, PTS, PURA, PWWP3B, QDPR, QPCT, R3HDM1, R3HDM2, RAB11FIP4, RAB15, RAB1A, RAB22A, RAB27B, RAB2A, RAB33A, RAB3A, RAB3B, RAB3C, RAB3GAP2, RAB6A, RAB6B, RAB9B, RABAC1, RABEP1, RABIF, RAC3, RAD23A, RADX, RALGAPA1, RALYL, RAN, RANBP1, RANGAP1, RAP1GAP, RAP1GDS1, RASAL2, RASGEF1B, RBFOX1, RBFOX2, RBFOX3, RBM26, RBP4, RBPMS2, RCAN2, RCN2, REEP1, REEP2, REEP5, RELL2, RELN, RERE, RETREG2, REX1BD, RFK, RGS11, RGS17, RGS2, RGS3, RGS4, RGS6, RGS7, RHBDD2, RHBDL1, RHEB, RHOF, RHOQ, RHOT2, RIC3, RICTOR, RIIAD1, RIMS1, RIMS2, RIT2, RND2, RNF11, RNF157, RNF175, RNF187, RNF208, RNF220, RNF7, RNF8, RNMT, RNPC3, RNPS1, ROGDI, RPP25, RPS19BP1, RPS6KA3, RPS6KA6, RRAS2, RTBDN, RTL8C, RTN1, RTN2, RTN3, RTN4, RUBCN, RUFY2, RUFY3, RUNDC3A, RUNDC3B, RUSC2, RUVBL2, RYR3, S100A6, SANBR, SARAF, SATB1, SCAMP1, SCAMP5, SCG2, SCG5, SCGB3A1, SCGN, SCN1B, SCN2A, SCN3A, SCN3B, SCN8A, SCN9A, SCOC, SCRN1, SEC11C, SELENOH, SELENOW, SEMA3E, SEMA6B, SENP5, SEPTIN3, SEPTIN4, SERGEF, SERINC1, SERINC3, SERP2, SEZ6, SEZ6L2, SFRP1, SGIP1, SGSM1, SGSM2, SGSM3, SH3BGRL3, SH3BP5, SH3GL3, SH3GLB2, SH3KBP1, SH3PXD2A, SHFL, SHISA4, SHISA5, SHOC2, SHTN1, SIN3B, SKIC8, SLC12A5, SLC17A6, SLC17A8, SLC18A2, SLC22A17, SLC22A23, SLC24A3, SLC25A11, SLC25A12, SLC25A14, SLC25A36, SLC25A4, SLC25A6, SLC26A11, SLC27A4, SLC2A11, SLC2A13, SLC30A3, SLC30A9, SLC36A4, SLC38A1, SLC39A10, SLC4A3, SLC4A8, SLC5A3, SLC6A15, SLC6A17, SLC7A14, SLC8A1, SLC9A7, SLF1, SLIRP, SLIT1, SMAP2, SMARCA2, SMARCA4, SMCO4, SMDT1, SMIM10L2A, SMIM10L2B, SMIM12, SMIM14, SMIM18, SMIM29, SMIM8, SMKR1, SMS, SMYD2, SMYD3, SNAP25, SNAP91, SNAPC5, SNCA, SNCB, SNCG, SNF8, SNRNP25, SNRPD2, SNRPN, SNTG1, SNU13, SNX10, SOD1, SORBS2, SPATS2, SPIN1, SPINT2, SPNS2, SPOCK1, SPOCK3, SPP1, SPRYD3, SPRYD7, SPTAN1, SPTB, SPTBN4, SRCIN1, SRD5A1, SRGAP3, SRM, SRP14, SRPK2, SRRM3, SRSF9, SSH2, SSNA1, SSU72, SSUH2, ST7, ST8SIA3, STAC2, STARD10, STARD3NL, STAU2, STC1, STK25, STMN1, STMN2, STMN3, STMN4, STOX2, STRAP, STUB1, STX1A, STX1B, STX4, STX7, STXBP1, STXBP5, STXBP6, SUCLA2, SUDS3, SUGP2, SULT4A1, SUMO1, SUMO3, SURF2, SUSD4, SV2A, SV2C, SVOP, SYBU, SYCE1L, SYN1, SYNDIG1, SYNGR1, SYNGR3, SYNJ1, SYNPR, SYP, SYT1, SYT12, SYT13, SYT4, SYT5, SYTL2, TAC1, TACC2, TAF9, TAGLN3, TANC2, TAOK3, TBC1D24, TBC1D7, TBC1D9, TBCA, TBPL1, TCAF1, TCEA2, TCEAL1, TCEAL2, TCEAL3, TCEAL4, TCEAL5, TCEAL6, TCEAL7, TDP2, TECPR1, TERF2IP, TEX30, TFF1, TGFBR3L, TGOLN2, TH, THOC7, THSD7A, THY1, TIMCC, TIMM17A, TIMM17B, TIMP2, TIPRL, TLCD3B, TLE4, TLE5, TM2D3, TMED3, TMEFF2, TMEM106C, TMEM130, TMEM14A, TMEM151A, TMEM151B, TMEM160, TMEM163, TMEM179, TMEM183A, TMEM184B, TMEM196, TMEM233, TMEM259, TMEM35A, TMEM54, TMEM59L, TMEM91, TMOD2, TMSB10, TMSB4X, TMTC1, TMX4, TNK2, TNRC6A, TOLLIP, TOM1, TOM1L2, TOMM20, TP53BP1, TP53I11, TPD52, TPGS2, TPI1, TPM3, TPPP, TPRG1L, TRAPPC1, TRAPPC2L, TRAPPC6B, TRIM33, TRIM36, TRIM37, TRIM9, TRMT112, TRO, TRUB2, TSPAN13, TSPAN17, TSPYL1, TSPYL2, TSPYL4, TSR2, TSR3, TSTD1, TTBK2, TTC1, TTC13, TTC3, TTC9, TTC9B, TTLL7, TTYH3, TUBA1B, TUBA4A, TUBB, TUBB3, TUBB4A, TULP4, TUNAR, TUSC1, TUSC2, TUSC3, TWIST1, TXN, TXNL4A, UBE2E2, UBE2E3, UBE2F, UBE2K, UBE2M, UBE2N, UBE2O, UBE2Q1, UBE2QL1, UBE2T, UBE2V2, UBE2Z, UBE3A, UBE3B, UBL5, UBXN6, UCHL1, UCHL3, UCHL5, UCN, UHMK1, ULK1, UNC13A, UNC79, UNC80, UPF2, UPP1, UQCC2, UQCC3, UQCR10, UQCR11, UQCRB, UQCRC1, UQCRFS1, UQCRH, UQCRQ, URI1, UROS, USO1, USP11, USP14, USP22, USP33, USP34, USP5, UTS2, VAMP1, VAMP2, VAPB, VAT1, VAT1L, VDAC1, VDAC3, VEGFB, VEZT, VGF, VKORC1L1, VPS29, VPS4A, VPS53, VPS8, VSNL1, VSTM2B, VSTM2L, VTI1B, VWA5B2, WASF1, WASF3, WBP4, WDR47, WDR59, WDR83, WSB2, WSCD1, XTBD1, YJEFN3, YKT6, YPEL3, YPEL4, YTHDC2, YWHAB, YWHAG, YWHAH, YWHAQ, YWHAZ, ZC2HC1A, ZC3H15, ZCCHC12, ZCCHC17, ZER1, ZFAND1, ZFHX3, ZFR2, ZMAT2, ZNF365, ZNF385D, ZNF580, ZNF593, ZNF655, ZNG1E, ZSWIM7, ZYG11B

Column: 41467_2020_16225_MOESM7_ESM.xlsx-Sheet1-Unnamed_3
Caption: Supplementary Data 4
Genes (197): ADAM12, AFG2A, ANLN, APOBEC3B, APOLD1, ARHGAP11A, ARHGAP22, ARMC6, ARMC9, ASPM, ATAD2, AURKA, AURKB, BARD1, BIRC5, BORA, BRCA2, BUB1, BUB1B, C21orf58, CA14, CALM3, CCDC150, CCNA2, CCNB1, CCNB2, CDC20, CDC25C, CDCA3, CDCA4, CDCA5, CDCA8, CDK1, CDK2, CDKN2C, CDKN3, CENPA, CENPE, CENPF, CENPH, CENPK, CENPM, CENPN, CENPU, CENPW, CEP55, CHAC2, CHAF1A, CKAP2, CKAP2L, CKS1B, CKS2, CLSPN, COQ2, CREB3L4, CYS1, DBF4, DEPDC1, DEPDC1B, DHFR, DLGAP5, DLX3, DTYMK, ECT2, EME1, ESCO2, FANCD2, FANCI, FEN1, FES, FHL1, FOXM1, GAS2L3, GINS2, GPSM2, GTSE1, H2AZ1, H2AZ2, HJURP, HMGB1, HMGB2, HMGB3, HMGN2, HMMR, HYLS1, IMMP1L, IQGAP3, JPT1, KIF11, KIF14, KIF15, KIF18A, KIF20B, KIF23, KIF2C, KIF4A, KIFC1, KNL1, KNSTRN, KPNA2, LGALS1, LMNB1, LMO7, LRP6, LRR1, LSM5, MAD2L1, MAP4K4, MBD3, MELK, MIS18BP1, MKI67, MMS22L, MND1, MXD3, MZT1, NCAPG, NDC80, NEIL3, NEK2, NFATC2IP, NMU, NRM, NUDT1, NUF2, NUP62CL, NUSAP1, OIP5, ORC6, PABIR2, PAK4, PBK, PBX4, PCLAF, PDK3, PIMREG, PLK1, PLK4, PLN, POC1A, PRC1, PRIM1, PRR11, PSRC1, PTTG1, RACGAP1, RAD51AP1, REXO5, RFC5, RFWD3, ROPN1B, RPL39L, RRM2, RTKN2, RUMY3, RUVBL2, SACK1D, SAE1, SCNN1D, SGO1, SGO2, SHCBP1, SKA3, SLC16A13, SLC4A11, SMC2, SMC4, SPAG5, SPC24, SPC25, SPDL1, STMN1, SUGP2, SYNE2, TACC3, TCF19, TK1, TMEM160, TMEM71, TMPO, TOP2A, TPX2, TRAIP, TRIP13, TTK, TUBA1B, TUBB, TUBB6, TYMS, UBALD2, UBE2C, UBE2T, YPEL1, ZNF296, ZNF367, ZWILCH, ZWINT
